Paper: PMC4167139
Gene lists read by software from the paper's tables and supplementary files (Rummagene). Names were converted to human gene symbols, whatever the organism studied; row order is not kept.

Column: 40478_2014_Article_9093.nxml--Up-regulated
Caption: these genes in three additional patient cohorts of neurodegenerative disease consisting of 985 samples (64**3**)  Common neurodegeneration module (CNM) genesDLG3RPL15COQ7ACSL6RFC3COPS8API5GLYR1CLASP2LRRC8B
Genes (18): TNIP2, MT1H, MSN, CHSY1, NFKBIA, HSPB8, PALLD, HSPB1, ITPKB, AEBP1, PTBP1, MT1F, MT1X, SERPINA3, ERBIN, NUPR1, FAM107A, MT2A

Column: 40478_2014_Article_9093.nxml--Down-regulated
Genes (7): SLCO4A1, CFI, CDKN1A, NPC2, TGM2, CASP6, LRP10

Column: 40478_2014_Article_9093.nxml--Unnamed_2
Genes (13): CHGB, DCLK1, TASP1, RAP1GDS1, RGS4, FGF12, MLLT11, SCG5, PTS, ELOC, ATP6V1G2, GOT1, ATXN10

Column: 40478_2014_Article_9093.nxml--Unnamed_3
Genes (12): PDHB, CDK5, TAGLN3, SAMM50, MAGED1, STMN2, MINDY3, NDUFA9, LANCL2, FGF13, TMEFF1, HLF

Column: 40478_2014_Article_9093.nxml--Unnamed_4
Genes (9): LANCL1, OXCT1, ATP5F1A, RAB6A, CYCS, GABRG3, TUBA4A, C11orf24, TXNDC9

Column: 40478_2014_Article_9093.nxml--Unnamed_5
Genes (10): RTN1, TIMM17A, CD200, CHN1, ACP1, NRXN1, SERINC3, PDE2A, MAGI1, CXADR

Column: 40478_2014_9093_MOESM1_ESM.xlsx-3-SUPPLEMENTARY_TABLE_3_-_Common_neurodegeneration_module_pre-validated_differentially_expressed_genes
Caption: For our discovery meta-analysis of neurodegenerative diseases, we collected microarray data sets containing **1**  Additional file 1: Table S1.: Gene expression data set sample accession IDs. Table S2. Gene expression meta-analysis gene list. Table S3. Common neurodegeneration module (CNM): pre-validated differentially expressed genes. Table S4. Common neurodegeneration module (CNM): validated differentially expressed genes. Table S5. Gene set enrichment analysis of the meta-analysis output for Gene Ontology (GO) terms. Table S6. MetaCore enrichment analysis. Table S7. MetaCore network analysis sub-network list. Table S8. Proteins detected to be over-connected with proteins corresponding to genes in the common neurodegeneration module (CNM). Table S9. Genes significantly correlated with aging in normal brain tissue. Table S10. Common neurodegeneration module (CNM): correlation with aging brain (upregulated component). Table S11. Common neurodegeneration module (CNM): correlation with aging brain (downregulated component). Table S12. Common neurodegeneration module (CNM): cell-type enriched genes. Table S13. Disease-specific gene set enrichment analysis after removal of genes significant in the other 3 diseases. (XLSX 905 KB)
Genes (322): NBEA, MLF2, G3BP2, PTP4A1, LYVE1, ISCA1, MOAP1, TMBIM1, NHP2, KHDRBS1, SCG3, LHFPL2, SNAPC5, COX8A, RAB3B, SERPINI1, ENO2, MT1F, RFK, PALLD, RTN3, GABRG3, DYNC1LI1, CTBP2, CHN1, ELAVL4, BBS7, AP3B2, CXCR4, OTUB1, TCEAL4, EIF4EBP2, GNG3, CYCS, PTPRN2, LRP12, GOT1, ATP6V0D1, FGF13, ELF1, CD200, ARHGAP44, DYNC1I1, AP3M2, SLC30A9, MICAL2, CDH22, CMTM6, NAP1L2, LANCL2, IFI16, HMGCS1, TOR1A, COQ7, TNFRSF12A, DIRAS2, EMP1, MINDY3, ATP6V1A, RNFT2, CAMKK2, LYRM4, LRPPRC, PEX19, PIM1, SCN2B, PREPL, STXBP1, NRXN1, MRPS33, TUBG2, PPP1R2, SLC4A3, GRIK1, ABLIM1, MTHFD2, MYG1, EFNA1, CDK5R2, NEURL1, HCN2, HSPB8, TIPARP, GABRD, TUBA1B, KIFAP3, CASP6, TNFRSF1A, CEP170B, BAG3, STK25, GLYR1, FXYD7, ITPKC, ROGDI, SLCO4A1, CLIC1, NUPR1, TMX4, PTBP1, RAB6A, CPLX2, PEX11B, PAFAH1B1, KCNE4, PDHB, ACLY, PSMD1, PJA2, CLPTM1, INA, PNISR, SWAP70, COPS3, CD37, VAMP8, ATP6V0E2, TNFRSF21, THOC1, PDE2A, CEBPB, CALM1, ASMTL, LANCL1, SERINC3, MTCH2, MLLT11, HSPB1, CASP7, CNIH3, PGRMC1, SAMM50, HMOX1, STOM, MT1H, PSMC3, RNMT, SYT1, DDAH2, TMEM160, MID1IP1, LARGE1, TREM2, NDRG3, CDK5, TRIL, CLASP2, BCL6, FIBP, ATP5F1B, TMEFF1, FGF12, MFSD6, MPC2, AEBP1, ZC3HAV1, FSTL1, UBE2S, ACP5, C11orf24, SYNGR3, DCLK1, CAP2, IFITM3, DLG3, YBX1, CCL2, CNTNAP2, SCN2A, PTTG1IP, NDUFAB1, PLCB1, OXCT1, CALM3, SPCS1, CHGB, TUBA4A, PCSK1, GABRA1, TSPYL5, POP4, NEFL, RPA3, TPD52, PFDN1, RAP1GDS1, NPC2, SLC25A40, GDAP1L1, MSN, NDUFB2, NSG2, HIGD1A, STEAP3, SST, TUBGCP4, PSMB7, STAU2, PTPRE, GNB1, SLC25A44, RAB27A, OAT, TBC1D9, PTS, ATP5F1A, TCEA2, RBBP6, IMMT, PPP1R11, NAPA, SLC4A1AP, RFC3, MT1X, VIM, SYNJ1, MS4A6A, FAM216A, MT2A, CFI, NDUFA9, WWTR1, PPEF1, CACNB1, DRAM1, TIMM17A, ATP6V1G2, ADGRB2, SCG5, PPP3CB, MKKS, LCMT1, RTCA, SYNM, STMN2, FEN1, ATP5F1C, TAC1, IFI30, SNAP23, ATXN10, MAGI1, ELOC, LRP10, PCP4, PLCB4, OSGIN1, SLA, B4GALT6, NRIP3, SERPINA3, TASP1, RAB29, BPGM, LRRC8B, BMERB1, HARS1, REEP1, TAGLN3, ITPKB, UBE2N, SIKE1, ARL4D, CYFIP2, ARHGEF9, SUSD6, RTN1, PHF10, GHITM, CSF1, MAGED1, CXADR, ERBIN, ACSL6, COPS8, TXNDC9, CTDSP2, INHBB, SNX4, DLD, ACP1, IFITM2, RNF11, API5, RGL1, FAM107A, FIS1, EIF4H, TM7SF2, TRAF3IP2, PAK6, ALDH1A3, NFKBIA, TGM2, RGS4, TNIP2, FAM110B, MAGEL2, NXT1, RPL15, CTSH, NLK, ITFG1, SLC1A1, PIN1, YBX3, FBLN1, EMP3, MEAF6, TMEM177, CDKN1A, PFDN4, SYP, TMEM176A, BDH1, NUDT21, NDN, CHSY1, HLF, BTG1, NEDD8, ARF3

Column: 40478_2014_9093_MOESM1_ESM.xlsx-4-SUPPLEMENTARY_TABLE_4_-_Common_neurodegeneration_module_validated_differentially_expressed_genes
Genes (243): NEFL, IFI30, TMEFF1, RAB3B, CNIH3, DRAM1, TRAF3IP2, DLD, SST, RAB29, CEP170B, AEBP1, C11orf24, MLLT11, TM7SF2, RPL15, CALM1, NLK, TAGLN3, PFDN1, ENO2, CD200, ACP5, OXCT1, ATP5F1C, ACSL6, NPC2, NEDD8, TASP1, GABRD, PAK6, MTCH2, ELF1, ATP6V1A, RAP1GDS1, SERPINA3, MAGI1, SLA, GHITM, AP3M2, FBLN1, TXNDC9, CASP6, DLG3, DYNC1I1, NSG2, LARGE1, SLC1A1, RBBP6, PTBP1, TNFRSF21, ACP1, BAG3, PPEF1, GOT1, CTDSP2, RNF11, MT1F, DYNC1LI1, NDUFA9, PDHB, TNFRSF1A, BPGM, FIBP, SLC4A1AP, ITFG1, VAMP8, NDRG3, MKKS, PEX11B, RNMT, GLYR1, STAU2, GABRG3, TUBA4A, CEBPB, NBEA, ALDH1A3, TAC1, PGRMC1, CD37, TBC1D9, ACLY, FEN1, PTS, CDK5R2, HSPB8, G3BP2, PPP3CB, BBS7, EIF4H, FIS1, NDUFAB1, PDE2A, GNG3, PIM1, MT1X, PSMC3, RTN1, SLC30A9, CXCR4, MS4A6A, LRPPRC, PTPRN2, ATP5F1B, KIFAP3, MPC2, MSN, TMBIM1, AP3B2, CFI, INA, TIPARP, RPA3, NRXN1, PSMD1, MICAL2, CLASP2, NAP1L2, ATXN10, TNIP2, MEAF6, CSF1, HLF, SYNM, RFC3, COX8A, NXT1, MOAP1, THOC1, CNTNAP2, ITPKB, CDK5, SERPINI1, REEP1, COPS8, TOR1A, SCG3, MTHFD2, NUPR1, ELAVL4, ISCA1, STXBP1, TCEAL4, CACNB1, CLIC1, RGS4, POP4, LHFPL2, PTP4A1, PCP4, BCL6, EMP3, PHF10, ARHGEF9, HSPB1, HARS1, LANCL1, COQ7, CHN1, UBE2N, IFITM2, SCG5, SAMM50, BTG1, PEX19, B4GALT6, FSTL1, TIMM17A, HIGD1A, ARHGAP44, TSPYL5, SNAPC5, MRPS33, CAP2, PIN1, RFK, PPP1R2, LRRC8B, TCEA2, CCL2, LRP10, DCLK1, NRIP3, PCSK1, OAT, TNFRSF12A, SERINC3, PJA2, GRIK1, TREM2, MINDY3, TGM2, ATP5F1A, CHSY1, CXADR, ATP6V1G2, STMN2, NFKBIA, FAM107A, NDN, YBX3, CTBP2, IFITM3, ITPKC, GABRA1, SYT1, MAGED1, ELOC, YBX1, COPS3, ATP6V0E2, IMMT, CDKN1A, FGF13, RTN3, ARL4D, DDAH2, FGF12, RTCA, LANCL2, API5, PLCB1, DIRAS2, CYCS, EFNA1, KCNE4, ASMTL, PALLD, ERBIN, INHBB, RAB6A, SLCO4A1, FAM216A, TUBG2, SNX4, MT1H, CMTM6, KHDRBS1, HMOX1, CHGB, MT2A, MID1IP1

Column: 40478_2014_9093_MOESM1_ESM.xlsx-8-Unnamed_1
Genes (23): DLG4, PPP1R9B, IKBKG, STAU2, YWHAB, EPB41, NLGN1, SOD1, UBC, KCNMA1, SLC35F6, CHGA, APP, NDEL1, CASK, MYC, HSPB6, ESRRG, ALPG, GPHN, CLIP1, SNCA, NR3C1

Column: 40478_2014_9093_MOESM1_ESM.xlsx-9-SUPPLEMENTARY_TABLE_9_-_Genes_significantly_correlated_with_aging_in_normal_brain_tissue
Genes (1039): MEPCE, TRAP1, DDX49, RYR1, RGS7, CBFB, HIF3A, ME3, ACACB, STK25, C11orf24, CDK3, MT1F, CDK1, CARD10, RRAS, PLD2, PLAAT3, C1RL, OXCT1, PIAS2, RHOC, AK2, TMEFF1, SPG11, CASP6, GNAZ, CDKN1A, HSPA13, LCAT, OFD1, FMO3, HTR2A, RASAL1, AUP1, PALLD, ZNF282, SUGP1, SFN, DCTD, MYOF, CRMP1, TXNL4A, ITGA2, PRMT3, FAT1, SF3B5, NUP188, CAPZA2, C1orf50, PLAAT4, AGPAT1, SLC30A4, NFATC3, MT2A, UBQLN4, GPN1, BCHE, CDK8, RTN1, CRK, COX6A1, PC, ZCCHC24, SAMM50, RPS27L, DUSP3, MT1X, YTHDF1, GNG12, SLC6A2, PDGFRA, CLASRP, STMN4, STARD8, LIMK2, FKBPL, TMCC2, MFHAS1, C2CD2, CLDN5, BCL11A, ATP8A2, SERPINB2, ACSBG1, SLC27A3, U2AF1, ERP29, TLN1, WIPI2, RXRG, PCK1, CUL9, TUBGCP4, FERRY3, LTBP1, FAM107A, CASC3, PHKG1, NFE2L3, CD44, WDTC1, ARHGAP26, CXADR, CSRP2, TJP2, S100A6, MMACHC, COMMD9, FCGR2A, PPIA, SCFD1, PGAM2, RGS20, ANP32B, PLIN2, SLC10A3, TNS2, ARPC3, TRPC3, DHRS3, DCTN1, MAN1C1, TSPO, SEMA3B, ADORA3, ELAVL1, CHI3L2, MCM3, NANOG, MAP3K20, TNIP2, ENTREP1, VEGFB, POMC, STAT3, NAAA, PSTPIP1, RASL12, RPL27A, CDH6, SLC9A8, SLC38A10, NECAP1, GEM, CXXC4, OAZ1, IRF3, ADIPOR2, GRIN2D, CDH13, EFEMP2, DCTN3, DTNA, RAB6A, BRMS1, PIM2, ANGPT1, BSCL2, DGLUCY, VWF, KRT5, ROM1, CACNB3, CNTN1, DOCK1, FOXG1, ZEB2, SMARCC1, CRTAP, INSR, PRKACB, MEF2D, LMOD1, AUH, LMNB1, CILP, ECSIT, CNTRL, OPHN1, CAMK1, LGMN, PIP4K2A, PTH1R, HLA-DPA1, NDUFB11, HTRA1, NPC2, GAD1, PECAM1, FGF13, EFEMP1, CHUK, TPM2, ST6GALNAC2, LIG4, SRD5A1, GOT1, SNU13, NPTN, KCNA6, NDUFB6, FGF12, CBLN1, SNAP29, GSTT4, TOR1AIP1, MCM3AP, ZNF263, DGCR2, HIPK2, ANK2, STOM, SEC14L1, CCND3, ATP2A2, MRPL3, FAM163A, SLC8B1, FANCG, CXCL1, KANK1, ZBTB16, KLF12, CDC42, GMPR, BAZ2B, ITPKB, TNS1, RPE, PRELP, SYNGR4, GNAI2, PLCB4, UROS, PPIC, TUBB3, NIPBL, CDC123, KLRG1, DENND2D, MAVS, PADI2, SORD, PON2, NECTIN3, VPS13D, TMED3, HCN2, VBP1, GUK1, NR0B1, ADAMTS7, PDS5B, OTUB2, GALNT14, PDPK1, KRT14, BCAR3, IL4R, FTL, MT1M, HACD1, PTBP1, MAGI1, RAN, CSTB, C1S, FLCN, TOPORS, ELOC, CUX2, RENBP, CHN1, BUD31, NHERF1, ZHX3, ARPP19, UBE2D1, PLXNB1, CRYM, BZW2, ATP2B2, MT1E, RBP4, MTF2, PLK2, TUBA1A, PRSS3, KAZALD1, FGF7, PPP2R5C, NFATC2IP, SYP, MCAT, PAK1, CRYBB2, IRF9, VDAC2, RAP2B, ATP5PF, H1-2, LIMS1, MVP, TXNDC9, APBB3, TFRC, LRRFIP1, CHSY1, NECAB3, CFI, SERPINB9, SELENOT, GARNL3, ST8SIA5, SCG2, ZFYVE26, GRM7, CHM, MYL12A, S100A1, OMD, CLGN, SP2, ATP6V0D1, CD200, MYLIP, SUB1, FHL2, MAGEH1, ZNF652, MYLK, TAGLN2, PITPNB, FADS1, SWAP70, MYO18A, EIF6, CTRC, EXOSC10, ADD3, LPP, PRKG2, PTEN, TOB1, DES, NUMA1, UAP1L1, GRB2, ARL6IP1, DDIT4, DPM2, PHGDH, NRGN, NAV3, GNAO1, CD163, HBB, AR, CRH, RANBP3, TUT1, ZC3HAV1, COL8A1, DGKB, PDPN, NGFR, SLC14A1, ARMC8, RPLP2, ACO1, GSG1, CTLA4, IGFBP7, TRAF1, RAB4B, MRPL9, SLC25A3, CD59, FEM1C, PRODH, LDHC, WASF1, NDC1, GPR17, ZNF146, MRM3, RHBDF1, HMOX2, GNB5, NUBP2, MYO6, P2RY14, MT1H, EGR3, SEPHS1, PFN2, AHCYL1, KANK2, CAPG, SPX, KREMEN2, RNPEP, CHI3L1, MUC1, PLCD1, KDM3B, STX6, NDUFS4, UQCRFS1, ACTR10, BSDC1, DRG1, RND1, GREB1, PABPN1, PLOD2, PLPPR1, SERINC3, BAD, GALNT3, CST8, TPP1, B9D2, INSIG2, PSMB8, STC2, VAMP5, PER2, NUTF2, NKX2-2, ATP6V1E1, RHOQ, HSPA4, ATP5F1A, TCEA1, PNOC, AP1G2, PHIP, ANKHD1-EIF4EBP3, CRLF1, PSMD8, RTN4, CPSF1, CHGB, SLC22A4, EDN3, CCKBR, SLC6A12, UCHL1, WASHC4, LEPROT, RFX2, NDUFS3, PENK, KCNN3, NUP205, TWSG1, AQP1, CALM3, MAD2L1BP, AGFG2, SQLE, COL9A1, UBE2G1, PCMT1, RABGAP1, FNBP1, SOBP, LDAH, CHST3, DNAAF8, CA11, GPR137B, RIMBP2, ELF4, TM4SF1, MACIR, MAP4, SYT5, HSP90AB1, DNM1L, SRGN, PCDH17, SPHK2, LILRA2, PPP1R7, KDM3A, CBR3, OSBPL11, FKBP1A, DCLK1, HMGB2, TRIL, NIPAL3, PLEKHB2, ADAMTSL3, RAB40C, TMEM121, ANXA1, GABRG3, SDC2, GNAQ, ALDH1L1, ACP1, CD58, VLDLR, KCNJ9, NPR3, INHBA, IFITM1, COX7A2, CLEC2B, ARG1, TBX2, ENOPH1, EIF3J, ITGB1, CDC40, ADM, TSC22D4, ANGPTL2, KCTD9, NFKBIA, FAABTP, GOT2, NAPA, CPSF4, ATXN10, LRP10, PPFIA2, SCRG1, ADAM22, ECM2, HIF1A, MACROD1, IARS1, RARS2, RAD51C, KIF2A, PDE7B, TIMM17A, ZNF423, RBM17, CCDC69, TMX2, SLC25A4, SLC22A5, ID4, ACSM5, ABHD6, MAP3K5, BCAS1, TRIOBP, PDE6D, EIF4A2, CBS, NTSR2, ZNF780A, REEP2, HEBP2, HIVEP2, WDR3, ALDH7A1, MYO5A, SRRM2, RAB13, CDK16, SMUG1, CDC42EP4, CS, NDUFA9, RPL39L, HINT1, FRMPD4, AEBP1, ZXDC, CALU, FBXO9, LRP2BP, MICAL1, GMNN, SLCO4A1, FOXO4, PTCD2, DPYSL3, CRIP1, LZTR1, AGT, YARS1, SLC25A11, GDI2, STAT5A, RXRA, TRIM27, TUBA4A, HS3ST3A1, TIMM13, RARRES2, PLCG2, COPS5, LRRC49, ATP8A1, WDR44, TMT1A, COPZ2, DSE, IL6R, EEF1D, LRRC32, TOMM40, TGM2, RHOBTB3, LSM4, SOX9, TRAPPC8, ANP32E, RALA, NEBL, PTPN14, WNT2B, DLGAP1, MPRIP, RNASE4, TAGLN3, CORO1A, CX3CL1, THY1, KRT16, TMEM14A, MRPL28, SLC1A5, RANBP9, LMF2, DDR1, CAMSAP1, SGCB, H2AC25, HSPB1, SORBS3, RFX4, TRIM52, YWHAB, GRM3, TFAM, ZFP36L1, CDKL3, PBXIP1, CFH, SVIL, ALDH2, IFI16, LRRTM2, YIF1B, ACAT2, TSGA10, ERO1B, CHD1, LANCL2, DENND2B, WIPI1, HIP1R, ARHGEF6, PLPPR4, CLC, CD302, MDH1, AKAP1, DNPEP, GABARAPL1, CALB1, BMP2K, PRKCB, PACS2, ITPKA, SELENOW, MMP1, RO60, ASPHD1, GLT8D2, KDSR, FGF1, ITGB4, ZNF91, HPCA, ECI1, AHNAK, STT3A, IREB2, TBKBP1, B4GALT3, RUNDC3A, VCAN, TP53BP2, HS3ST1, TNIP1, XPC, SART1, CLMN, PER1, MRPS12, IL11RA, ASCL1, SCG5, PPIL6, PTPRN, ACTR2, EZR, PTPRO, ECEL1, TXNRD2, EPHA3, NFE2L1, MAP2, RABEPK, FGFR3, DAAM2, ITPRID2, IRF7, MSN, NGF, TBL1X, NELL2, ERBB3, PPRC1, AASDHPPT, TPPP, KCNJ6, ADRA1B, NOTCH4, PSMC6, TNFRSF10B, CLEC4E, NEK4, EVI5, LANCL1, PRR13, DNAJA1, SDC4, NDUFV1, ADH1B, RGS4, PIP5K1B, NDP, ARPC2, PTGFR, CCNA1, RPGR, UNG, ITPK1, ATG4A, CP, ENOX1, SELENBP1, ASAP3, BAIAP3, TPD52L2, CLIC2, FBLN2, RBBP4, ARHGAP12, SUMO1, EPS8, MLLT11, MTOR, MLEC, ZNF304, PDK3, GPC4, TASP1, GOLPH3L, PDLIM3, MYO1B, HSPA8, ITM2A, MRPL33, SPTSSA, FGF2, METTL1, BBLN, AREL1, SUCLG1, MCM7, MAP2K1, WNT4, R3HDM1, TRIM22, CD1A, RGS6, CDK17, CACNB2, CDK5, TNFRSF11B, DGUOK, PIK3CB, STEAP3, IDH3B, HLF, SFRP1, ATP6V1G2, PWP1, ERAL1, ZNF544, ALOX15B, CDK20, NIBAN1, MACF1, ZNF273, APBB2, ATP2C1, ACOT7, ZC4H2, PILRA, CEP104, UBE2D3, ATP1A2, DGKI, OLFM1, LTBP3, PDE4D, PHF1, TUSC3, EIF5, CD2BP2, HSPB8, ADD2, WFS1, SPR, PLTP, PATZ1, PMM1, STMN2, TNFSF4, PNRC1, FRG1, SRBD1, DNAJB4, PLIN1, NEDD9, RCOR1, FAM131A, GNA12, ASXL1, HRK, RAD1, ARAP2, NHP2, RUFY3, DNAJC9, RND2, TEP1, MINDY3, GSTA4, GFAP, SNX3, MBNL2, CYRIA, YWHAZ, ZNF428, OVGP1, HERC5, SPON1, RAB33A, CYCS, BMP7, ALDH5A1, UPF3B, TGIF1, VIM, C1GALT1, MAP3K6, GJA4, STRA6, C22orf31, ECHDC1, AKR1B10, AP1S1, GDE1, POP7, LRIG1, DNTTIP2, OSBPL2, ZNF222, F3, GAD2, SORBS1, GNPDA1, EIF4EBP2, GAB2, ZYX, CPSF7, PRDM16, CASP9, SAFB2, MAPK1, MKLN1, P2RX5, NDUFS2, LITAF, SSTR2, UBE3A, TRIAP1, CHML, DDHD2, SLC39A6, HACL2, IZUMO4, COMMD8, SNAPC3, MED31, ACSS3, RASSF4, GNB1, ZNF124, FXYD1, PLSCR4, ANGPT2, SMPDL3B, COX5A, SLC25A46, RPS6, AATF, MAN1A1, MAN1A2, VTI1B, PSMD13, DENND4C, CRYAB, FAH, LPL, UBE2V2, CREBL2, COL21A1, RANBP17, ACACA, PITPNA, MLC1, SERPINA3, GFPT1, STMN1, MAOB, NUP98, NUPR1, SCGB1D2, FBXO2, MAOA, BGN, TRAF2, MCL1, TAX1BP3, PTS, TRMU, DBI, SLC30A3, HAUS4, MPHOSPH8, ZNF613, PICALM, PSD4, ABCD2, NELL1, COL4A5, MPZ, CALD1, NPPA, SKP1, TRIP6, GET3, CDCA4, ADSL, PLXNB3, RRN3, PDHB, ATP6V1H, SNAP25, SAE1, PRKCZ, ITGAE, WWTR1, CYB561D2, MT1G, GOLPH3, TOB2, PDE2A, PIAS3, VPS35L, ADGRG1, MAGED1, ISOC2, PCBD1, MMD, ACADL, MYBPC1, UMPS, PDGFRB, CCNG2, NRXN1, BHLHE40, RELN, RPS6KA3, PDE6G, KIF13B, CNGA3, BIRC3, SLC16A4, CCHCR1, UBE3C, RNF19B, ERBIN, WARS1, DYNLL1, LPIN1, TMEM242, MBD6, DR1, RPS20, BBOX1, ARF5, WNK1, SMARCA2, EHD2, FAM193A, PLCE1, RAP1GDS1, DCTN5, TRIM23, C4BPB, ANXA4, LAMC1, NREP, PTTG1IP, MYO10, HDAC9, DNALI1, IL17RC, CAMK4, SRC, CCT8, TNFAIP3

Column: 40478_2014_9093_MOESM1_ESM.xlsx-10-Unnamed_1
Genes (73): NFKBIA, THOC1, DRAM1, PIM1, MT1F, MS4A6A, AEBP1, CD37, PHF10, MT2A, MT1X, YBX1, CMTM6, TIPARP, DDAH2, HSPB1, CFI, SYNM, IFITM2, CDKN1A, CTDSP2, TGM2, CLIC1, CEBPB, IFITM3, LRP10, TNIP2, EFNA1, MSN, SLCO4A1, CCL2, TRAF3IP2, NPC2, BTG1, INHBB, TREM2, HMOX1, PALLD, CSF1, MT1H, FAM107A, BCL6, YBX3, CTBP2, ACP5, CASP6, SLA, TNFRSF12A, MID1IP1, LHFPL2, ITPKC, IFI30, ERBIN, FBLN1, HSPB8, TMBIM1, KCNE4, ELF1, RAB29, NXT1, PTBP1, CXCR4, CHSY1, VAMP8, RBBP6, BAG3, ITPKB, MTHFD2, SERPINA3, FSTL1, EMP3, NUPR1, TNFRSF1A

Column: 40478_2014_9093_MOESM1_ESM.xlsx-11-Unnamed_1
Genes (170): CD200, DCLK1, COX8A, RFC3, ARHGAP44, DYNC1LI1, FGF13, DLG3, CHGB, GRIK1, GABRD, SYT1, NDRG3, MPC2, PGRMC1, ACSL6, HLF, NDUFA9, ATP5F1A, TSPYL5, KIFAP3, GABRA1, TUBG2, MICAL2, RAB6A, COQ7, STXBP1, TUBA4A, POP4, ATP6V0E2, NDUFAB1, ALDH1A3, B4GALT6, GNG3, SCG3, PSMC3, UBE2N, LANCL1, PCP4, G3BP2, SLC1A1, RPL15, LRPPRC, STAU2, ATP6V1A, GLYR1, CNIH3, PCSK1, CACNB1, COPS3, TASP1, CDK5R2, RTCA, ENO2, PDHB, PTP4A1, MEAF6, LANCL2, PPEF1, OAT, SCG5, NDN, LARGE1, MTCH2, PDE2A, GOT1, PEX19, AP3M2, ASMTL, RFK, MOAP1, NSG2, NEDD8, COPS8, IMMT, RTN1, LRRC8B, CDK5, CLASP2, TIMM17A, ARL4D, SNAPC5, PPP3CB, CYCS, TXNDC9, SERPINI1, SERINC3, PPP1R2, ISCA1, TM7SF2, RAP1GDS1, PTPRN2, DLD, ELOC, CAP2, RGS4, FEN1, PIN1, ELAVL4, API5, TCEA2, FIBP, MINDY3, MAGED1, TCEAL4, PJA2, CXADR, BBS7, CEP170B, STMN2, TMEFF1, PFDN1, TOR1A, RNMT, TNFRSF21, MAGI1, NLK, ACP1, NBEA, SAMM50, DYNC1I1, REEP1, PEX11B, NRIP3, KHDRBS1, GABRG3, PSMD1, HIGD1A, PTS, NRXN1, PAK6, ACLY, CHN1, HARS1, RNF11, OXCT1, GHITM, ARHGEF9, MKKS, ATP5F1B, AP3B2, PLCB1, INA, CALM1, SLC4A1AP, EIF4H, CNTNAP2, ATP5F1C, MRPS33, ITFG1, C11orf24, SNX4, RAB3B, TAGLN3, SLC30A9, FIS1, RTN3, MLLT11, BPGM, DIRAS2, SST, TAC1, TBC1D9, FAM216A, FGF12, ATP6V1G2, ATXN10, RPA3, NAP1L2, NEFL

Column: 40478_2014_9093_MOESM1_ESM.xlsx-12-Unnamed_1
Genes (70): ATP6V1G2, FGF13, DYNC1I1, CXADR, UBE2N, G3BP2, CD200, NDRG3, PJA2, ATP6V1A, MOAP1, MLLT11, CNIH3, STMN2, ELOC, RGS4, NBEA, DLG3, LRPPRC, ARHGAP44, ATXN10, PAK6, RAB3B, PDE2A, LANCL2, FGF12, NDN, GLYR1, CHGB, STXBP1, NSG2, GNG3, PTPRN2, PGRMC1, GABRA1, SYT1, INA, GOT1, AP3M2, CALM1, ENO2, GABRD, KIFAP3, DIRAS2, SERPINI1, PCP4, CHN1, NAP1L2, STAU2, RNMT, REEP1, TSPYL5, ELAVL4, TASP1, CDK5R2, SST, NEFL, TAC1, RPL15, B4GALT6, GRIK1, NRIP3, PCSK1, TBC1D9, AP3B2, ITFG1, TUBG2, CNTNAP2, RNF11, RTN1

Column: 40478_2014_9093_MOESM1_ESM.xlsx-12-Unnamed_3
Genes (13): TNFRSF21, PTP4A1, NLK, DYNC1LI1, SLC1A1, PPP3CB, TIMM17A, RAP1GDS1, CDK5, TMEFF1, BPGM, POP4, ACLY

Column: 40478_2014_9093_MOESM1_ESM.xlsx-12-Unnamed_4
Genes (7): FAM107A, MT1H, MT2A, FBLN1, INHBB, BTG1, MT1X

Column: 40478_2014_9093_MOESM1_ESM.xlsx-12-Unnamed_5
Genes (14): SAMM50, ATP5F1C, TAGLN3, PTS, DLD, OAT, CAP2, TXNDC9, CACNB1, HLF, SCG3, ACSL6, CLASP2, TM7SF2

Column: 40478_2014_9093_MOESM1_ESM.xlsx-12-Unnamed_6
Genes (11): HMOX1, MSN, SERPINA3, PALLD, HSPB1, HSPB8, ITPKC, BAG3, NUPR1, TNFRSF1A, CTDSP2

Column: 40478_2014_9093_MOESM1_ESM.xlsx-12-Unnamed_8
Genes (14): TNFRSF12A, CASP6, BCL6, TGM2, CHSY1, IFITM3, RAB29, NFKBIA, CDKN1A, IFITM2, CLIC1, PTBP1, CEBPB, LRP10

Column: 40478_2014_9093_MOESM1_ESM.xlsx-12-Unnamed_10
Genes (20): CCL2, TNIP2, EMP3, IFI30, CMTM6, MTHFD2, LHFPL2, VAMP8, SLCO4A1, CXCR4, YBX3, ITPKB, SYNM, CTBP2, SLA, PIM1, CD37, TREM2, NXT1, ELF1

Column: 40478_2014_9093_MOESM1_ESM.xlsx-12-Unnamed_12
Genes (20): CSF1, FSTL1, CFI, RBBP6, TMBIM1, DDAH2, TIPARP, KCNE4, YBX1, ERBIN, PHF10, NPC2, DRAM1, MS4A6A, MT1F, ACP5, THOC1, TRAF3IP2, MID1IP1, AEBP1

Column: 40478_2014_9093_MOESM1_ESM.xlsx-12-Unnamed_13
Genes (71): ACP1, COX8A, NDUFAB1, PSMC3, ASMTL, CYCS, FAM216A, GABRG3, MAGI1, NDUFA9, SLC4A1AP, ALDH1A3, KHDRBS1, PEX11B, PPP1R2, RTCA, RTN3, ARHGEF9, PFDN1, BBS7, DCLK1, HARS1, MTCH2, SCG5, ATP5F1B, API5, MICAL2, RPA3, PLCB1, MEAF6, COPS3, LARGE1, SNX4, MPC2, ARL4D, COQ7, PIN1, CEP170B, LANCL1, C11orf24, RFK, TCEAL4, ATP5F1A, GHITM, PPEF1, RAB6A, TOR1A, MRPS33, SNAPC5, NRXN1, MINDY3, FIS1, PEX19, HIGD1A, PDHB, COPS8, LRRC8B, SLC30A9, RFC3, NEDD8, TCEA2, EIF4H, TUBA4A, OXCT1, IMMT, ISCA1, FIBP, MKKS, ATP6V0E2, MAGED1, FEN1
